Gene lists read by software from the paper's tables and supplementary files (Rummagene). Names were converted to human gene symbols, whatever the organism studied; row order is not kept.

Genes (10): ADRB2 AKT1 CDH2 DKK2 GNAI1 GNAI2 HGF ISL1 MCAM WNT5A
Column: 12872_2023_Article_3173.nxml--Name
Caption: A PPI network based on 200 overlapping DEGs associated with four miRNAs miR-650, miR-625-5p, miR-49**1**  Hub gene listCDH2AKT1WNT5AADRB2GNAI1GNAI2HGFMCAMDKK2ISL1

Paper: PMC10035273
